Paper: PMC8787948
Gene lists read by software from the paper's tables and supplementary files (Rummagene). Names were converted to human gene symbols, whatever the organism studied; row order is not kept.

Column: 13148_2022_1233_MOESM4_ESM.xlsx-Sheet1-gene
Caption: further confirmed that batch effects were negligible, even after removing batch effects with limma [3**4**]  Additional file 4: Table S3: List of 5hmC markers used in model construction
Genes (18): KLF12, CDH4, PMEPA1, ATP10A, KCNQ2, HRH1, IHO1, HAUS3, PLEKHA6, CACNA2D3, DAPK2, SYNE2, PARP4, CTBP2, ENTREP2, NRN1, TSHZ3, PDE3A
